Paper: PMC7005693
Gene lists read by software from the paper's tables and supplementary files (Rummagene). Names were converted to human gene symbols, whatever the organism studied; row order is not kept.

Column: 41467_2020_14629_MOESM3_ESM.xlsx-ligand_receptors_rpkm-Supplementary_Data_2
Caption: signal transduction pathways in the KEGG database, and integrated protein-protein interactions using the HIPPIE database4**2**  Supplementary Data 2
Genes (210): ADAM17 ADCYAP1 ADIPOQ AGRN AGT AMH ANGPT1 ANGPT2 ANGPT4 APLN AREG AVP BDNF BMP2 BMP4 BMP5 BMP6 BMP7 BTC CD40LG CGA CHAD CHRD CNTF COL1A1 COL1A2 COL2A1 COL4A2 COL4A5 COL4A6 COL6A1 COL6A3 COL9A3 CSF1 CSF2 CSF3 CSH1 CSH2 CTF1 DCN DHH DKK1 DKK2 DKK4 DMP1 EDA EDN1 EDN3 EFNA1 EFNA2 EFNA3 EFNA4 EFNA5 EGF EPO EREG F2 FASLG FGF1 FGF10 FGF17 FGF18 FGF19 FGF2 FGF23 FGF3 FGF4 FGF5 FGF6 FGF7 FGF8 FGF9 FLT3LG FN1 FSHB FST GCG GDF5 GDF6 GH1 GH2 GHRL GIP GREM1 HBEGF HGF HSPG2 IFNA1 IFNA13 IFNA2 IFNA5 IFNA8 IFNB1 IFNG IFNL1 IFNL2 IFNL3 IFNW1 IGF1 IGF2 IHH IL10 IL11 IL12A IL12B IL13 IL15 IL19 IL1A IL1B IL2 IL20 IL21 IL22 IL23A IL24 IL3 IL4 IL5 IL6 IL7 IL9 INHBA INHBB INHBC INS KITLG KNG1 LAMA1 LAMA2 LAMA3 LAMA5 LAMB1 LAMB3 LAMC1 LAMC2 LBP LEP LFNG LTA LTB MFNG NGF NODAL NPNT NPPA NPPB NPPC NPY NRG1 NRG2 NRG3 NRG4 NTF3 NTF4 OSM OXT PDGFA PDGFB PDGFC PDGFD PGF POMC PRL RFNG RSPO1 RSPO2 RSPO3 RSPO4 SERPINF1 SFRP1 SFRP2 SFRP4 SHH SOST SPP1 SST TGFA TGFB1 TGFB2 TGFB3 THBS1 THBS3 THPO THSD4 TNC TNF TNFSF11 TNFSF13B TNFSF14 TNR TSHB TSLP VEGFA VEGFB VEGFC VIP VTN VWF WIF1 WNT1 WNT10B WNT2 WNT3 WNT3A WNT4 WNT5A WNT6 WNT7A WNT7B

Column: 41467_2020_14629_MOESM3_ESM.xlsx-ligand_receptors_rpkm-Unnamed_4
Caption: signal transduction pathways in the KEGG database, and integrated protein-protein interactions using the HIPPIE database4**2**  Supplementary Data 2
Genes (196): ACVR1 ACVR2A ADCY9 ADCYAP1R1 ADIPOR1 ADIPOR2 ADRB2 AGTR1 AMHR2 APLNR ATP1A1 ATP1A3 ATP2B2 AVPR1A AVPR1B AVPR2 BDKRB1 BDKRB2 BMPR1A BMPR1B BMPR2 BOC CACNA1A CACNB3 CACNB4 CACNG4 CD14 CD36 CD40 CD44 CD47 CDH1 CDON CFTR CNTFR CRLF2 CSF1R CSF2RA CSF2RB CSF3R DAG1 DLL1 DNM2 DNM3 DRD2 EDA2R EDAR EDNRA EDNRB EGFR EPHA2 EPOR ERBB2 ERBB3 ERBB4 F2R FAS FGFR1 FGFR2 FGFR3 FGFR4 FLT1 FLT3 FLT4 FSHR FZD1 FZD2 FZD4 FZD5 FZD6 FZD7 FZD8 FZD9 GAS1 GHR GHSR GIPR GLP1R GP1BA GP5 GP9 GPC4 HHIP HMMR HRH1 IFNAR1 IFNAR2 IFNGR1 IFNGR2 IFNLR1 IGF1R IL10RA IL10RB IL11RA IL12RB1 IL12RB2 IL13RA1 IL13RA2 IL15RA IL1R1 IL1RAP IL20RA IL20RB IL21R IL22RA1 IL22RA2 IL23R IL2RA IL2RB IL2RG IL3RA IL4R IL5RA IL6R IL6ST IL7R IL9R INSR ITGA1 ITGA11 ITGA2 ITGA2B ITGA3 ITGA4 ITGA5 ITGA6 ITGA7 ITGA8 ITGA9 ITGAV ITGB1 ITGB3 ITGB4 ITGB5 ITGB6 ITGB7 ITGB8 JAG1 KDR KIT LEPR LGR4 LHCGR LIFR LPAR1 LRP2 LRP5 LRP6 LTBR MC2R MET MPL NGFR NOTCH1 NOTCH2 NOTCH3 NPR1 NPR2 NPY1R NTRK1 NTRK2 OSMR OXTR P2RX4 PDGFRA PDGFRB PRLR PTCH1 PTCH2 PTGER3 RNF43 ROR1 ROR2 RYK SDC1 SDC4 SLC3A2 SSTR1 SSTR2 SSTR5 SV2A TBXA2R TEK TGFBR1 TGFBR2 TLR2 TLR4 TNFRSF11A TNFRSF13C TNFRSF1A TNFRSF1B TSHR VANGL1 VANGL2 VIPR2 ZNRF3

Column: 41467_2020_14629_MOESM12_ESM.xlsx-Supplementary_Figure_7a-Unnamed_0
Genes (8): GATA4 HEPACAM ISL1 MEF2C NANOG SOX2 TBX5 TNNT2
